Source: Rummagene, which extracts columns of genes from supplementary tables. Genes are given as human symbols even where the study used another organism, and not in the table's order.

Genes (32): COL11A2, COL12A1, MATN4, THBS1, FMOD, POSTN, FNDC1, EPYC, FBLN1, EDIL3, COL9A1, THBS3, PCOLCE, BGN, COL6A3, COL1A2, HSPG2, SRPX, COL15A1, TNC, COL6A1, NID2, MATN3, COL1A1, COL11A1, COL14A1, GLDN, CSPG4, EMILIN1, MATN2, THBS4, CTHRC1
Column: 41598_2020_Article_72859.nxml--Gene_symbol
Caption: Based on the previously described results, a total of 5 proteoglycans, **1**  Protein list of interestCTHRC1EDIL3EMILIN1FBLN1FNDC1GLDNMATN2MATN3MATN4NID2PCOLCEPOSTNSRPXTGF-BITHBS1THBS3THBS4TNCBGNCSPG4EPYCFMODHSPG2COL1A1COL1A2COL6A1COL6A3COL9A1COL11A1COL11A2COL12A1COL14A1COL15A1

Genes (64): MATN4, COL14A1, AEBP1, VTN, COL15A1, EDIL3, PCOLCE, ACAN, PRELP, COL1A2, COL12A1, GLDN, CHAD, COL11A2, ABI3BP, MFGE8, OGN, COL6A2, ASPN, FN1, MATN2, COL11A1, TNFAIP6, PCOLCE2, MATN3, VCAN, CILP, COL9A2, FNDC1, TNC, CSPG4, FBLN1, EPYC, COL6A3, COMP, CILP2, NID2, EMILIN1, COL1A1, FGA, LUM, COL10A1, SRPX, DCN, HAPLN1, COL6A1, FGB, FMOD, FGG, SRPX2, THBS3, PRG4, TGFBI, COL9A1, CTHRC1, THBS4, THBS1, HSPG2, POSTN, DPT, NID1, BGN, OMD, COL2A1
Column: 41598_2020_72859_MOESM1_ESM.docx-1-Gene_symbol
Caption: originated from the level L2L3, 1 from L3L4, 7 from L4L5 and 2 from L5**S1**  Supplementary Legends

Paper: PMC7519061
